Gene lists read by software from the paper's tables and supplementary files (Rummagene). Names were converted to human gene symbols, whatever the organism studied; row order is not kept.

Genes (5): STARD3 AHCTF1 RAB22A VAPB TRPC4AP
Column: 13742_2016_Article_113.nxml--GeneA
Caption: Read data of **3**  Translocations confirmed by published RNA sequencing dataNAAADOK5IKZF3MRPL45MYO9B

Genes (5): MYO9B IKZF3 MRPL45 DOK5 NAAA
Column: 13742_2016_Article_113.nxml--GeneB
Caption: Read data of **3**  Translocations confirmed by published RNA sequencing dataNAAADOK5IKZF3MRPL45MYO9B

Paper: PMC4748558
